Paper: PMC10363146 (part 21 of 27)
Source: Rummagene, which extracts columns of genes from supplementary tables. Genes are given as human symbols even where the study used another organism, and not in the table's order.

Column: 41598_2023_38681_MOESM1_ESM.pdf-466-C4orf6
Caption: statistically significant increase of Myc in normal compared to tumour tissue (Supplementary file, Fig. **S1**)  Supplementary Information
Genes (25): ADAP2 ARRB2 BICD1 CD1A CD4 CDCP1 CLEC4C CPA2 CTDNEP1 CYP21A2 ELMO1 GPR4 HLA-DOB IGSF21 KIF19 KPNA7 LILRA1 LST1 MAP3K11 PRAM1 PTP4A1 RC3H1 RTP5 SIAH2 VCAN

Column: 41598_2023_38681_MOESM1_ESM.pdf-466-IL1F7
Caption: statistically significant increase of Myc in normal compared to tumour tissue (Supplementary file, Fig. **S1**)  Supplementary Information
Genes (26): AEBP1 ARHGDIB B4GALNT1 BMAL2 CEP55 CGAS DTNA DYNLL1 EPB41L2 FMR1 HAVCR1 IGDCC4 IL10RA IL27RA LDLRAD3 MNDA PI3 PMP22 RAB36 RAX RTL6 SLC15A3 SULF2 TREML1 TTN ZNF513

Column: 41598_2023_38681_MOESM1_ESM.pdf-466-EMILIN1
Caption: statistically significant increase of Myc in normal compared to tumour tissue (Supplementary file, Fig. **S1**)  Supplementary Information
Genes (27): BMP1 C3 CD44 CDCP2 CRIP1 DDA1 DENND5A DYNC1LI1 ECE1 EIF4G1 GIT2 GLI2 GUCY1A2 HCK HNRNPA1 KLHL18 LAMA3 LY86 MC1R MICB MRC1 NLGN1 PRKD2 SIGLEC16 STAT4 TAL1 TENT4A

Column: 41598_2023_38681_MOESM1_ESM.pdf-466-FLJ23867
Caption: statistically significant increase of Myc in normal compared to tumour tissue (Supplementary file, Fig. **S1**)  Supplementary Information
Genes (27): CDH3 CLEC4E COL5A2 DDX60L ENTPD2 FBLIM1 FGA FNDC1 GHRL IL11 IMPDH1 ITGA2 KLF14 KLHL25 KRT5 NPTX2 NRBP1 NRP1 PABPC4 PDE12 PKDCC QSOX1 RBPMS SAMD14 STC2 TNKS2 ZNF516

Column: 41598_2023_38681_MOESM1_ESM.pdf-466-IGFBP4
Caption: statistically significant increase of Myc in normal compared to tumour tissue (Supplementary file, Fig. **S1**)  Supplementary Information
Genes (26): ALAS1 CASKIN2 DAZAP1 EXT1 FBXO46 FFAR3 GBP2 GSE1 ITGA1 ITGA7 ITIH3 KLF3 MAN2B1 MX1 NUP188 PLXNB3 PROCR REG1A RGS4 SDK1 SF3A1 SIPA1L2 SKIL SLC24A3 TMEM236 ZNF800

Column: 41598_2023_38681_MOESM1_ESM.pdf-466-PM20D2
Caption: statistically significant increase of Myc in normal compared to tumour tissue (Supplementary file, Fig. **S1**)  Supplementary Information
Genes (25): AIM2 ALOX5AP CD207 CHAMP1 FSTL1 GARRE1 GLB1L HGFAC KATNA1 KLHDC7B LIPN MANF MEGF11 MYL2 NCF4 PDZD4 PIGR PLA2G4C RLF SDC3 SEC31A SMPDL3B TLK2 TMEM200A TUBA8

Column: 41598_2023_38681_MOESM1_ESM.pdf-466-SELL
Caption: statistically significant increase of Myc in normal compared to tumour tissue (Supplementary file, Fig. **S1**)  Supplementary Information
Genes (26): ADORA3 APPBP2 ARHGAP10 CAVIN1 CRACDL CRLF1 DEFB109B EFEMP1 GPR37L1 HTR7 HUS1B IL32 MYO1E NRXN2 PLAC8 PLOD3 RAC2 RNASE2 TEP1 TLR6 TPM2 TTC7A UBAP2L XPNPEP1 ZC3H3 ZPR1

Column: 41598_2023_38681_MOESM1_ESM.pdf-467-RIMKLB
Caption: statistically significant increase of Myc in normal compared to tumour tissue (Supplementary file, Fig. **S1**)  Supplementary Information
Genes (26): B4GALT4 CCL8 CD300LF CDK12 CTSG DMRT1 F3 FABP2 GPSM3 MICAL2 NT5DC3 NUDT11 PDE4D PPP1CB PTCRA REL RNF145 RUNX1 SLAMF1 SLC35F6 SPOCD1 TES TNIK TULP3 TYROBP UTP14A

Column: 41598_2023_38681_MOESM1_ESM.pdf-467-SPRED3
Caption: statistically significant increase of Myc in normal compared to tumour tissue (Supplementary file, Fig. **S1**)  Supplementary Information
Genes (26): ADAM17 ADAMTS8 ALPK3 CCN4 CD276 CHI3L2 CSNK1A1 CTLA4 CYP24A1 DNAI3 ENTREP1 ETV3L FBXO45 FSCN1 FYTTD1 MYO7B NLGN2 PGLYRP1 PLCXD2 RASGRP4 RIPOR2 SEMA4C SLC6A20 TMEM39A TREML2 VWA1

Column: 41598_2023_38681_MOESM1_ESM.pdf-467-CSNK2A2
Caption: statistically significant increase of Myc in normal compared to tumour tissue (Supplementary file, Fig. **S1**)  Supplementary Information
Genes (25): ANO9 ARHGEF38 CALHM6 CNIH2 CXCL2 EDEM1 EMP1 FKBP11 FOXI3 FOXO3 HFE IGFBPL1 MCAM MFRP MTNR1A MYO1F NIBAN3 NLRP12 PTX3 SMARCD1 SMIM43 TENT5A TLR9 TP53INP2 ZNF263

Column: 41598_2023_38681_MOESM1_ESM.pdf-467-LOC606724
Caption: statistically significant increase of Myc in normal compared to tumour tissue (Supplementary file, Fig. **S1**)  Supplementary Information
Genes (27): ADD2 BIRC7 C1R C22orf31 CHST3 CSF2RB DPEP2 EFEMP2 EPSTI1 FPR2 HERPUD2 HLA-DMA MFSD2B NCKAP1L PARVB PDE4B PLEKHN1 RAB8A RPN2 SIDT1 SLC1A5 SP2 TIMP3 TMEM86B TRABD2A UBE2R2 ZNF622

Column: 41598_2023_38681_MOESM1_ESM.pdf-467-SERTAD3
Caption: statistically significant increase of Myc in normal compared to tumour tissue (Supplementary file, Fig. **S1**)  Supplementary Information
Genes (27): AFAP1 ARX C1QA CA9 CD226 CRACR2A CYBA EGR4 FCGR1A FCN1 FFAR2 FHL1 FRA10AC1 KCNMB1 KHDRBS1 LAMC2 NDC80 NKX6-1 OSGIN1 PRSS23 SH3RF3 SIGLEC1 SLA2 SLCO2A1 TCEAL5 TNFRSF21 TSHZ3

Column: 41598_2023_38681_MOESM1_ESM.pdf-467-EFNA2
Caption: statistically significant increase of Myc in normal compared to tumour tissue (Supplementary file, Fig. **S1**)  Supplementary Information
Genes (25): C1QTNF6 CD68 COL1A1 CYTH2 FCRLA FHAD1 FST GJB2 HLA-DPB1 JAML LMBR1L LMNB1 MB21D2 MYO1G NCR3LG1 PPP1R10 ROR2 S100P SERPINB1 SLC34A2 SOCS6 TPM3 UNC13D URGCP YARS1

Column: 41598_2023_38681_MOESM1_ESM.pdf-467-SP8
Caption: statistically significant increase of Myc in normal compared to tumour tissue (Supplementary file, Fig. **S1**)  Supplementary Information
Genes (27): ADAMTS2 BCL9 C1QL2 CAPN11 CBLB CD209 CD83 CDC5L CEACAM4 COL5A1 CXCR1 DACT1 GNB2 HNRNPA1L2 HSPA8 IGFLR1 KLF9 MOB3C PABPN1 PAG1 RPH3A RUMY2 SIGLEC14 SIGLEC9 SWAP70 ZNF267 ZNF365

Column: 41598_2023_38681_MOESM1_ESM.pdf-467-ADM
Caption: statistically significant increase of Myc in normal compared to tumour tissue (Supplementary file, Fig. **S1**)  Supplementary Information
Genes (24): ADAM20 AHR BLK CDK2 CLEC5A COL15A1 COL16A1 CTPS1 CTSD DGKD DUSP4 ELOVL2 GNAI2 GPCPD1 IFNGR2 ITGB1 PGBD1 RHBDF1 SIRT1 SLC39A14 SLC3A2 STAT1 TNFRSF13C ZNFX1

Column: 41598_2023_38681_MOESM1_ESM.pdf-467-C19orf21
Caption: statistically significant increase of Myc in normal compared to tumour tissue (Supplementary file, Fig. **S1**)  Supplementary Information
Genes (25): ARL5B CCDC88A CDH6 CKS2 FERMT3 FKBP10 GFAP GNG4 IQGAP3 KDSR MAGED4B MYD88 NUCLEOLIN OS9 PCDH17 PLEKHA1 PRPF38B SCUBE1 SP110 STK35 STMN3 TOX4 TRIM67 TRPM8 UCN

Column: 41598_2023_38681_MOESM1_ESM.pdf-467-HCST
Caption: statistically significant increase of Myc in normal compared to tumour tissue (Supplementary file, Fig. **S1**)  Supplementary Information
Genes (27): ADAM8 CAVIN2 COL18A1 CPSF7 FBLN5 GOLGA7B HGF HIVEP3 IRF9 KIFAP3 NAV2 NFKBID PHF20L1 PMEPA1 POLR2D PRDM4 PTAFR RAP1B SCEL SELPLG TAP2 TMEM252 USP42 WNT9A XBP1 ZACN ZBTB10

Column: 41598_2023_38681_MOESM1_ESM.pdf-467-TGIF1
Caption: statistically significant increase of Myc in normal compared to tumour tissue (Supplementary file, Fig. **S1**)  Supplementary Information
Genes (27): CCR8 CD28 CRELD2 EDAR EHD4 HEMGN HSF5 IFITM1 INHBE MYL9 NLRC5 NLRP3 OR2B11 OTUD5 RBM12 S1PR5 SLC27A3 SLC35H1 SOX4 SPAG6 SPIB STIP1 TEAD4 TMEM151A TNFRSF9 ZBTB16 ZDHHC22

Column: 41598_2023_38681_MOESM1_ESM.pdf-468-ATF3
Caption: statistically significant increase of Myc in normal compared to tumour tissue (Supplementary file, Fig. **S1**)  Supplementary Information
Genes (26): ADNP2 CCR7 CD5 CSPG5 CYB5R3 DUS3L DYRK2 EDN2 ENTPD7 GPR153 HIVEP1 KCTD11 MAPK7 NCF1 PAX9 PLEKHG1 PLTP PSMD12 RASA3 RETN SHISA2 SPART TMEM158 TMSB10 WEE1 ZFP57

Column: 41598_2023_38681_MOESM1_ESM.pdf-468-CLDN9
Caption: statistically significant increase of Myc in normal compared to tumour tissue (Supplementary file, Fig. **S1**)  Supplementary Information
Genes (26): BMP2K C4orf51 CCL23 CD163 CMTM2 CPA5 CSNK1E CTNND1 DCUN1D5 E2F6 EIF2S1 GNA15 GPR19 HAS2 HDC HYOU1 MICAL1 RAB32 RSPH4A S100A8 SF1 SH2D5 SUSD6 SYTL3 TRIM26 ZFAND5

Column: 41598_2023_38681_MOESM1_ESM.pdf-468-FGD2
Caption: statistically significant increase of Myc in normal compared to tumour tissue (Supplementary file, Fig. **S1**)  Supplementary Information
Genes (26): ACKR1 APAF1 BRINP2 CCDC50 CSF2RA DIAPH1 DNALI1 DONSON EMILIN2 FCGR2A HLA-DQB1 HLA-DRA INTS6 KALRN LCP1 LRRFIP2 MDM2 MMP2 NIPAL4 RIPK1 ROPN1L SAR1A SEC23A THBS2 TMEM39B VPREB3

Column: 41598_2023_38681_MOESM1_ESM.pdf-468-KPNB1
Caption: statistically significant increase of Myc in normal compared to tumour tissue (Supplementary file, Fig. **S1**)  Supplementary Information
Genes (27): ADAM12 ADAMDEC1 CD86 COL7A1 CST3 EPN2 FHIP1B FLNC G6PD GATAD2A GEM HGSNAT HNRNPD KRT75 LRP10 MCM6 MMP14 MTCL1 MUC12 NINJ2 PLCH1 SERPING1 SH2B2 SIGLEC5 SNAPC2 SV2C VASN

Column: 41598_2023_38681_MOESM1_ESM.pdf-468-NCOA5
Caption: statistically significant increase of Myc in normal compared to tumour tissue (Supplementary file, Fig. **S1**)  Supplementary Information
Genes (26): APOL1 C1QB CCNL1 CXCL13 DNAJC5B GGT5 GPA33 GPR171 GTF2E2 HLA-DQA1 HPSE HRH2 KLF5 MARCKSL1 MS4A4A NFAM1 PIM2 PRPF4 RNF31 RNF4 SLCO5A1 TCP11L1 TENT4B UBE2D1 VANGL2 YES1

Column: 41598_2023_38681_MOESM1_ESM.pdf-468-RASA4
Caption: statistically significant increase of Myc in normal compared to tumour tissue (Supplementary file, Fig. **S1**)  Supplementary Information
Genes (24): AMOTL1 ARHGAP30 CD300A CD38 CIMAP1B ICOSLG IFITM2 IL31RA IWS1 JADE1 KCTD20 KPNA4 LTC4S MTCL3 MYO5A OSBPL10 PADI4 RPF2 SLC10A3 SLC16A3 SLIT3 SNIP1 ZFP36L2 ZNF653

Column: 41598_2023_38681_MOESM1_ESM.pdf-468-TDG
Caption: statistically significant increase of Myc in normal compared to tumour tissue (Supplementary file, Fig. **S1**)  Supplementary Information
Genes (26): ANKRD30BL ARHGAP15 C6orf118 CCL20 CDK2AP2 DMRT3 EVA1C IPCEF1 KCNJ14 KRT86 MAGED4 MYH9 NCF2 PHC2 PHLPP2 PLA2G7 PUM3 RCE1 ROR1 S100A9 SUN2 TBXAS1 TLR4 UAP1 VAX1 ZFYVE27

Column: 41598_2023_38681_MOESM1_ESM.pdf-468-ZBTB8A
Caption: statistically significant increase of Myc in normal compared to tumour tissue (Supplementary file, Fig. **S1**)  Supplementary Information
Genes (27): ACTC1 ALOX15B ARL13B ATXN7 BMP15 CD70 CDR2L EPPK1 FAM107A FNDC4 GPC1 HECA IER3 LAMA2 LILRA4 ORM1 PAPPA PIK3R5 PIP4K2A PTPN9 RAPGEF5 RPGR SAPCD2 SSC5D TBCCD1 TNFRSF11A ZMYND15

Column: 41598_2023_38681_MOESM1_ESM.pdf-468-EMR3
Caption: statistically significant increase of Myc in normal compared to tumour tissue (Supplementary file, Fig. **S1**)  Supplementary Information
Genes (26): ABCB4 ANKRD50 ANXA1 ASB11 ATP2A2 BZW1 CD63 CLIC1 E2F3 FBXO28 FCER1G GMEB1 HKDC1 KCNK7 KITLG KRT17 LTF LUZP1 PDCD1 PHLDA2 PPP2R1A RPE65 RUBCNL SERPINA3 TIGAR WTAP

Column: 41598_2023_38681_MOESM1_ESM.pdf-468-BATF
Caption: statistically significant increase of Myc in normal compared to tumour tissue (Supplementary file, Fig. **S1**)  Supplementary Information
Genes (26): BTBD19 CACUL1 CARMIL2 CCN1 CHSY3 COL4A2 CXCL5 DNAJA1 FNDC3A HK3 INMT ITGAM KCMF1 LPGAT1 NOP16 OGA PALM2AKAP2 RAB31 RPS6KL1 SH3TC1 SLC18A2 SPRY2 TMEM121B TRIM39 UNC5CL WFDC2

Column: 41598_2023_38681_MOESM1_ESM.pdf-468-C13orf31
Caption: statistically significant increase of Myc in normal compared to tumour tissue (Supplementary file, Fig. **S1**)  Supplementary Information
Genes (27): ANKRD53 ARPC5 BRPF1 CEMIP COL6A1 COL6A2 DEFA1B DENND3 DOCK2 ELL HLA-E IL6R LILRB5 LIPG LYVE1 MAPK6 MS4A7 MT1X OTUD4 PARP8 PDLIM4 PDP1 PER2 RASEF STAB1 TAGLN2 YTHDF2

Column: 41598_2023_38681_MOESM1_ESM.pdf-469-RFX2
Caption: statistically significant increase of Myc in normal compared to tumour tissue (Supplementary file, Fig. **S1**)  Supplementary Information
Genes (25): ACVR1 AOAH C1orf198 CFL1 CRK DLX2 FUT7 GATA6 GLIPR1 IFNGR1 IRF2BP2 LTB4R NFKBIA NID1 NUMBL PITPNC1 PTHLH PTRH2 SEC23IP SENP2 SH2B3 SLC17A9 TEX10 VCL WARS1

Column: 41598_2023_38681_MOESM1_ESM.pdf-469-PPAN
Caption: statistically significant increase of Myc in normal compared to tumour tissue (Supplementary file, Fig. **S1**)  Supplementary Information
Genes (27): ADAMTSL4 ADPRS ASPHD1 BCL9L C19orf38 CAMK2N2 CD300E CFP CPM CTTNBP2NL GLIPR2 ICOS IL18R1 IRAK3 ITGB8 MAPRE1 MKNK2 MYBPC2 PAK3 PLD3 PLEKHO1 SH3RF1 STK17B TP53 TSPYL2 TUBB3 TUBB6

Column: 41598_2023_38681_MOESM1_ESM.pdf-469-REPS1
Caption: statistically significant increase of Myc in normal compared to tumour tissue (Supplementary file, Fig. **S1**)  Supplementary Information
Genes (26): ACTN4 CD300LB CHD4 FBRS GADD45B IFFO2 IFI16 IL2RA IL4I1 KLF4 MAP1LC3C MCUB MID1 NGFR NRAS OPN5 RAB20 RAB21 RAB43 RND3 RPIA TPO TUBB2A USP36 YPEL4 ZC3H12A

Column: 41598_2023_38681_MOESM1_ESM.pdf-469-VASP
Caption: statistically significant increase of Myc in normal compared to tumour tissue (Supplementary file, Fig. **S1**)  Supplementary Information
Genes (27): ACTN1 ACTR3 ADAM19 AHNAK2 BACH2 BCL2A1 BIRC3 CHST11 DDAH2 EBI3 EGR3 ITGB6 KMT5A LILRA5 MAP4K4 MLKL MYBL2 OSGIN2 PLEKHA4 RAB35 RASL10A RBM7 SULT4A1 TAF5L TUFT1 TVP23A UBAP1

Column: 41598_2023_38681_MOESM1_ESM.pdf-469-YY1AP1
Caption: statistically significant increase of Myc in normal compared to tumour tissue (Supplementary file, Fig. **S1**)  Supplementary Information
Genes (27): AQP9 AREG CILP2 CLEC17A CXCR5 CXorf49B EPOP FAM110C FAM219A FOSL2 FOXP3 HS3ST1 INAVA IPPK ITPRIP MADCAM1 MT1E NAF1 RCAN1 SLC7A2 TAGLN TCF7 TJP1 WAS WDR43 ZDHHC1 ZNF165

Column: 41598_2023_38681_MOESM1_ESM.pdf-469-C11orf21
Caption: statistically significant increase of Myc in normal compared to tumour tissue (Supplementary file, Fig. **S1**)  Supplementary Information
Genes (27): B3GNT5 C1orf162 CCNJ CD2BP2 CEACAM3 CNN3 ETV5 FCAR GPR132 GPR84 GTPBP4 HLA-DOA HS3ST2 HSP90B1 INPP1 KIAA0930 MAP3K6 NAMPT OXTR PHLDA1 POLR1G PPP3R1 RAI14 RBM38 RMC1 SERPINB2 TNFSF9

Column: 41598_2023_38681_MOESM1_ESM.pdf-469-C13orf29
Caption: statistically significant increase of Myc in normal compared to tumour tissue (Supplementary file, Fig. **S1**)  Supplementary Information
Genes (26): ATG9B C1QTNF1 CCL7 CD248 EIF1 ELF3 ESYT1 HMGA1 HSPA5 IL10 LILRB4 MFHAS1 MSC MSI1 MTF1 NCMAP PANX1 PLEKHG2 PPP2R1B PTPN12 RBBP8 RGS3 SCX SPON2 TIPE3 U2AF1

Column: 41598_2023_38681_MOESM1_ESM.pdf-469-C17orf91
Caption: statistically significant increase of Myc in normal compared to tumour tissue (Supplementary file, Fig. **S1**)  Supplementary Information
Genes (25): ADGRE2 AKIRIN2 ATF4 CHORDC1 EMP3 FOSB FOXO1 HSPH1 IL7R LONRF3 NUP58 PDIA3 PEA15 PEAK3 PIGT PNRC1 S100A12 SCAF4 SH3BP5 SLC25A45 TLR2 TMEM51 TNFSF8 WDR82 ZBTB43

Column: 41598_2023_38681_MOESM1_ESM.pdf-469-MAFK
Caption: statistically significant increase of Myc in normal compared to tumour tissue (Supplementary file, Fig. **S1**)  Supplementary Information
Genes (26): BTN2A2 CBFB CCDC184 CSF1 CXCL16 DAPK3 DDHD1 FJX1 GADD45A GAR1 LIMD2 MEFV NFATC1 PICALM PSEN1 REXO1 RRP12 S100A3 SHISA5 TGFB1I1 TOX2 TRIM9 UBTD2 ULBP2 VSTM2A WWTR1

Column: 41598_2023_38681_MOESM1_ESM.pdf-469-NCEH1
Caption: statistically significant increase of Myc in normal compared to tumour tissue (Supplementary file, Fig. **S1**)  Supplementary Information
Genes (27): ACTG1 ADAM9 ALYREF CDK17 CTXN1 DDX3X HSPB8 IL18BP IL33R KDM5B KLHL6 LRRC8A MAT2A MEPCE MOB3A OSMR PCDHA4 PCDHGA12 PDE3B PRXL2C RASSF2 RBMXL1 SIGLEC10 SLAIN2 SPI1 YTHDF1 ZCCHC2

Column: 41598_2023_38681_MOESM1_ESM.pdf-469-OSBPL11
Caption: statistically significant increase of Myc in normal compared to tumour tissue (Supplementary file, Fig. **S1**)  Supplementary Information
Genes (26): APOLD1 ARG1 ATF5 BRD4 CDC42SE1 CMTM7 CTSZ GPR37 IL18RAP IRAK2 KRAS KRT33B LAPTM5 LSP1 NKIRAS2 ODF2 RAB33A RASD2 RIN1 SH3BGRL3 STING1 TBC1D22B TRA2B TRAF1 WAPL ZNF597

Column: 41598_2023_38681_MOESM1_ESM.pdf-470-SH3GL1
Caption: statistically significant increase of Myc in normal compared to tumour tissue (Supplementary file, Fig. **S1**)  Supplementary Information
Genes (26): A4GALT ANP32B CEBPD CLEC1A DCP1A DDX27 DOT1L ELOVL5 ERRFI1 FAM110D FCMR FGR HELZ2 ISG20L2 MFSD2A NMU PRDM1 PVR RUMY1 S100A2 SLC25A32 SLC32A1 SMARCA5 STK40 TAC4 TUBA1A

Column: 41598_2023_38681_MOESM1_ESM.pdf-470-CLEC4D
Caption: statistically significant increase of Myc in normal compared to tumour tissue (Supplementary file, Fig. **S1**)  Supplementary Information
Genes (25): ABL2 ANKRD1 BAG3 CAMSAP1 CCIN COL23A1 CSRNP2 DMP1 FPR1 FZD5 GAB2 GAREM1 KRT18 MIDEAS PURB R3HDM4 RNF103 SACS TNFAIP1 TRIB1 TUBA1C UGDH VCAM1 ZDHHC5 ZSWIM6

Column: 41598_2023_38681_MOESM1_ESM.pdf-470-NBL1
Caption: statistically significant increase of Myc in normal compared to tumour tissue (Supplementary file, Fig. **S1**)  Supplementary Information
Genes (26): ADGRG3 B3GNT7 C5orf58 CABLES1 CCL22 CDC42EP4 CEBPG CLDN23 CNR1 HAUS2 IFITM3 IL24 LMCD1 MALL MAP7D3 MNT NIFK OSM PPARD RIPK2 S100A16 SMTN TRH TRIM36 UBALD1 ZNF787

Column: 41598_2023_38681_MOESM1_ESM.pdf-470-ANGPTL4
Caption: statistically significant increase of Myc in normal compared to tumour tissue (Supplementary file, Fig. **S1**)  Supplementary Information
Genes (26): AEN B4GALT5 CFAP184 CHD1 DCLK1 IDI2 IL1B IRF1 IRF8 LILRA6 MET MMP9 NAA15 NECTIN2 NFE2 NFKB1 PGM2 RNF138 RRS1 S1PR2 SEMA6A SERPINH1 SPRED1 SULT1C4 UPP1 ZNF367

Column: 41598_2023_38681_MOESM1_ESM.pdf-470-CHIC2
Caption: statistically significant increase of Myc in normal compared to tumour tissue (Supplementary file, Fig. **S1**)  Supplementary Information
Genes (27): AFF4 AGO2 BMP2 CCDC9 CXCL1 DTX3L EAF1 ELK1 EREG MED26 MTHFD2 NEXN NR4A3 PCBP1 PDGFB PPP1R15B RHOG SAP30BP SENP5 SFN SMURF1 SNX9 TEKT1 TLE1 TNFRSF10D UBC UBE2H

Column: 41598_2023_38681_MOESM1_ESM.pdf-470-CST7
Caption: statistically significant increase of Myc in normal compared to tumour tissue (Supplementary file, Fig. **S1**)  Supplementary Information
Genes (27): BAZ1A CFAP210 COL4A1 COL8A1 CWC22 CYP19A1 EFHD2 F2RL3 FAF2 GRK6 HCLS1 HSP90AB1 ITGA5 ITGAX KLF7 PAQR4 PHF13 PIM3 PNN SEMA7A SERTAD1 SH2D2A SRSF12 STXBP1 TRAF4 UBE2S URB2

Column: 41598_2023_38681_MOESM1_ESM.pdf-470-CYTH1
Caption: statistically significant increase of Myc in normal compared to tumour tissue (Supplementary file, Fig. **S1**)  Supplementary Information
Genes (27): ANKRD13C ARCN1 ATP6V0A2 CD93 COMP ENDOD1 FMNL1 IRF4 LILRB2 LTA MED17 MMP25 NACAD NCOA7 OASL PAF1 PTPRE RHPN2 SAMD4B SECTM1 SIK2 SMAP2 STX11 TEDC1 TNFAIP6 TNFRSF6B VPS37C

Column: 41598_2023_38681_MOESM1_ESM.pdf-470-HLA-B
Caption: statistically significant increase of Myc in normal compared to tumour tissue (Supplementary file, Fig. **S1**)  Supplementary Information
Genes (27): AXL BACH1 BHLHE40 CD74 CENPN CHRNE DDX17 FILIP1L GNAI3 HNRNPAB ISG20 NFE2L2 OSCAR PALLD PPP1R15A RBBP6 SEL1L3 SF3B4 SFPQ SLC10A6 SPRY1 TGFB3 TGFBR1 TREM1 TRIM38 ZFP36 ZNF189

Column: 41598_2023_38681_MOESM1_ESM.pdf-470-LRG1
Caption: statistically significant increase of Myc in normal compared to tumour tissue (Supplementary file, Fig. **S1**)  Supplementary Information
Genes (26): ARL8A CD7 CHRNA10 CITED4 CSF3R CSGALNACT2 CXCL8 FKBP5 FLNA GFPT2 GNA13 GNL1 LSR MAFG MX2 MYEOV NUFIP2 RAET1L ROBO4 SLC2A14 SMOX TYMP UBE2I VPS37B YWHAH ZNF672

Column: 41598_2023_38681_MOESM1_ESM.pdf-470-TIPARP
Caption: statistically significant increase of Myc in normal compared to tumour tissue (Supplementary file, Fig. **S1**)  Supplementary Information
Genes (26): ARFGAP3 B4GALT1 CD81 CRISPLD2 CSRP1 DYRK3 FERMT2 FOXP4 GPRIN1 INHBA KLF10 KRT16 MEST NFKBIZ NUP98 PDLIM7 PIM1 PLAGL2 RNF149 RUBCN SEC24D SPRY4 SYN1 TNFAIP2 TNFRSF10A YWHAZ

Column: 41598_2023_38681_MOESM1_ESM.pdf-470-SMNDC1
Caption: statistically significant increase of Myc in normal compared to tumour tissue (Supplementary file, Fig. **S1**)  Supplementary Information
Genes (27): ACBD3 ACHE ADAMTS9 CMTM3 CPA4 DEGS1 DUSP5 EGFLAM FAM131A HOATZ HP JOSD1 JUND KRTAP5-1 LILRB3 MCEMP1 NOLC1 PAQR9 PSTPIP2 SLC16A6 SLC25A25 SOWAHC SPRED2 SYNC TLNRD1 TRIM47 TRPV2

Column: 41598_2023_38681_MOESM1_ESM.pdf-471-SGK1
Caption: statistically significant increase of Myc in normal compared to tumour tissue (Supplementary file, Fig. **S1**)  Supplementary Information
Genes (24): ADAMTS1 AKAP12 BATF3 BCL3 C1orf94 CCL2 CLCF1 DUSP14 DUSP16 GJA1 INHBB KLF6 KRT8 MAL2 MAP7D1 NOCT NPPB PLB1 RELA RNF19B SELE SHC1 TAP1 TNFRSF10B

Column: 41598_2023_38681_MOESM1_ESM.pdf-471-NUDT10
Caption: statistically significant increase of Myc in normal compared to tumour tissue (Supplementary file, Fig. **S1**)  Supplementary Information
Genes (24): ADAMTS4 AMMECR1L ARF6 BCL10 C5AR1 CCDC120 CCNK CORO1C DNAJB5 EIF4A1 GPR3 KPNA2 LURAP1L MAK MAPK1IP1L MCL1 MMP19 NLGN4X NNMT RASSF1 RHOB RRAD SRPRA THBD

Column: 41598_2023_38681_MOESM1_ESM.pdf-471-POLR3D
Caption: statistically significant increase of Myc in normal compared to tumour tissue (Supplementary file, Fig. **S1**)  Supplementary Information
Genes (25): AGFG1 CDC42EP1 CREB5 DLGAP4 DNAJB1 FOSL1 FUT4 ICAM1 LCP2 MAP1S MAP2K3 MAPKAPK2 MT1M MTMR9 PAX6 PGM2L1 RELL1 RNF19A SDS SERPINE1 SF3A2 SPATA2L SPTSSB TNFAIP3 TSC22D2

Column: 41598_2023_38681_MOESM1_ESM.pdf-471-DCUN1D3
Caption: statistically significant increase of Myc in normal compared to tumour tissue (Supplementary file, Fig. **S1**)  Supplementary Information
Genes (24): ACTB ARID5A C2CD4A CEMIP2 CIMAP1C EEF1A1 FADS3 GBP1 HAPSTR1 IL6 KCTD5 MIDN MYADM NDEL1 PDLIM1 PIWIL4 PLEKHO2 PSME4 PTPN1 RPS12 THEMIS2 TNFRSF12A TP53BP2 ZBTB21

Column: 41598_2023_38681_MOESM1_ESM.pdf-471-SGK223
Caption: statistically significant increase of Myc in normal compared to tumour tissue (Supplementary file, Fig. **S1**)  Supplementary Information
Genes (22): ARHGAP17 BCAR1 CDKN1A CHSY1 DNAJB11 EPHA2 EZR FBXL12 HRH1 LBR LRRC59 MAFF RBMS1 RELB RHOU RND1 RYBP SLC2A3 SOX30 SPHK1 TAMALIN XIRP1

Column: 41598_2023_38681_MOESM1_ESM.pdf-471-DKFZp761E198
Caption: statistically significant increase of Myc in normal compared to tumour tissue (Supplementary file, Fig. **S1**)  Supplementary Information
Genes (24): BYSL CLDN6 ERF ETS2 FSTL3 HAPLN3 HEYL KDM6B LRRC8E MEX3D MTA2 NAB2 NFIL3 SACK1G TAC1 TEAD3 TFE3 TIMP1 TMPO TUBGCP4 WDR44 YBX3 ZC3H12C ZSWIM4

Column: 41598_2023_38681_MOESM1_ESM.pdf-471-PER1
Caption: statistically significant increase of Myc in normal compared to tumour tissue (Supplementary file, Fig. **S1**)  Supplementary Information
Genes (24): ARL4C BAG5 CSRNP1 DDX21 DDX5 DUSP8 EIF2AK3 FAM53C FBXO39 GPR183 HIVEP2 INAFM1 KIR2DL4 LDLR LIF MEF2D MT1A MT2A NPC1 PLK3 SAMD4A TMEM217 TSEN15 ZYX

Column: 41598_2023_38681_MOESM1_ESM.pdf-471-SYNCRIP
Caption: statistically significant increase of Myc in normal compared to tumour tissue (Supplementary file, Fig. **S1**)  Supplementary Information
Genes (24): CEBPB CNKSR3 CNN2 CXCL13 DNAJC2 EEIG2 ETS1 FHL3 GGNBP2 IL1R1 LZTS1 MACC1 MXD1 NABP1 NFKB2 PPP1R18 PRR7 SOX9 STAT3 STRN3 THBS1 UGCG YWHAG ZNF521

Column: 41598_2023_38681_MOESM1_ESM.pdf-471-APOBEC3B
Caption: statistically significant increase of Myc in normal compared to tumour tissue (Supplementary file, Fig. **S1**)  Supplementary Information
Genes (24): ARID5B BTLA CBARP CCL13 CX3CL1 ELL2 HAS1 HNRNPA0 IL4R JMJD6 KLF16 LATS2 LMNA LONRF1 MAMLD1 PXDC1 RAP2B RARA SDC4 SEH1L SERPINB8 SOCS3 STEAP4 VGF

Column: 41598_2023_38681_MOESM1_ESM.pdf-471-UTP3
Caption: statistically significant increase of Myc in normal compared to tumour tissue (Supplementary file, Fig. **S1**)  Supplementary Information
Genes (23): C17orf107 CDV3 DRD1 HBEGF IRF2BPL ITPKC KCTD10 MEX3C MSN NFKBIE NOP58 PLAUR PPRC1 RBM24 RELT SBNO2 SCG2 SRF TMEM233 TNFRSF18 TNFRSF1A XPO6 ZNF474

Column: 41598_2023_38681_MOESM1_ESM.pdf-471-HSPA6
Caption: statistically significant increase of Myc in normal compared to tumour tissue (Supplementary file, Fig. **S1**)  Supplementary Information
Genes (24): ARHGDIA ATP2B1 C11orf24 COL13A1 CSF3 DLC1 ELF4 FGFR1 GNL2 GRAMD1A GUCY1A2 KBTBD2 MAP3K14 OPTC RAPH1 SEC24A SERPINB9 SGMS2 SNAI1 SOX7 SPSB1 SQSTM1 TICAM1 TOB2

Column: 41598_2023_38681_MOESM1_ESM.pdf-472-BUD13
Caption: statistically significant increase of Myc in normal compared to tumour tissue (Supplementary file, Fig. **S1**)  Supplementary Information
Genes (27): AGT C1orf216 DCANP1 FAM124B FGR FKBP14 FRMD4B GIMAP4 GNE GPR174 LILRB2 MANSC1 MED13L MMP28 MRTO4 NUDCD1 PELI2 PLCE1 PNMA2 SGCE SP140 STAG1 STEAP2 TMEM100 TRPV3 ZBED2 ZNF660

Column: 41598_2023_38681_MOESM1_ESM.pdf-472-CXCR5
Caption: statistically significant increase of Myc in normal compared to tumour tissue (Supplementary file, Fig. **S1**)  Supplementary Information
Genes (27): BACE1 CASD1 CD2 CTCFL FNBP4 FUT4 FYB1 HNRNPA1L2 LRRC71 MEF2A MELTF MYMK OAS3 PALM2AKAP2 PARP11 PKN3 QSER1 RAET1L RNF125 RPL41 S1PR4 TCEAL9 TCF12 TMC7 TMEM106A U2AF2 VGLL3

Column: 41598_2023_38681_MOESM1_ESM.pdf-472-FAM20A
Caption: statistically significant increase of Myc in normal compared to tumour tissue (Supplementary file, Fig. **S1**)  Supplementary Information
Genes (26): ARHGAP30 C1S CD68 CD79A COL7A1 EGR3 EMC2 GZMK HEYL HOXC11 HTR2A MID2 NLRP7 PLCB1 PLCXD3 PRAG1 RGPD5 RIPOR2 RPL22 RPS27A S1PR2 SNAPC5 TMSB15B TNFRSF1B TRIM34 ZNF267

Column: 41598_2023_38681_MOESM1_ESM.pdf-472-FPR2
Caption: statistically significant increase of Myc in normal compared to tumour tissue (Supplementary file, Fig. **S1**)  Supplementary Information
Genes (26): ADAM12 ARSF ASB2 CDK2 CLDN11 FANCB FCRL3 GPR173 INSL4 KCNN4 KLHDC8A LAMA4 LY9 MYCL PEAK1 PLAC8 RAB33A SHE SLC27A2 SLC4A1 SNTB2 ST8SIA6 SYT16 TBCEL TRIP13 ZNF662

Column: 41598_2023_38681_MOESM1_ESM.pdf-472-HBEGF
Caption: statistically significant increase of Myc in normal compared to tumour tissue (Supplementary file, Fig. **S1**)  Supplementary Information
Genes (25): ADAMTS7 CD4 COL6A2 EHD2 GPR22 HHIPL1 HRH1 IGFL1 KAT6A KHDC1 KLHL23 NRG3 NUBPL OGN PI16 PLA2G5 RPRML SLA2 SLC22A4 SMARCA1 ST6GALNAC3 TESK2 TSPO2 VIPR2 ZBP1

Column: 41598_2023_38681_MOESM1_ESM.pdf-472-IARS
Caption: statistically significant increase of Myc in normal compared to tumour tissue (Supplementary file, Fig. **S1**)  Supplementary Information
Genes (26): ARCN1 ATAD5 CARD9 CAV3 CD1A CEACAM19 COL10A1 CWF19L2 CYP8B1 HIF1A NFIA NLRP2 NNMT OLFML3 PAEP PCDHA11 PCDHB13 PLA2G2A PLEKHG6 PPP2R2B PTCHD3 SPARC SYCE1L TAGLN TFF2 USP51

Column: 41598_2023_38681_MOESM1_ESM.pdf-472-IL2RA
Caption: statistically significant increase of Myc in normal compared to tumour tissue (Supplementary file, Fig. **S1**)  Supplementary Information
Genes (26): ATF3 ATRX BHLHA15 BTG2 CCL3 CCN5 CD226 DDX18 DDX60 FUT8 GUCA1C HNRNPH2 HOXC10 NUP98 POU2AF1 PPRC1 RECK RP1 RPGR SCARA5 SLAMF8 SLITRK6 SPATA31C1 TMEM54 TP63 VASH1

Column: 41598_2023_38681_MOESM1_ESM.pdf-472-LOC441208
Caption: statistically significant increase of Myc in normal compared to tumour tissue (Supplementary file, Fig. **S1**)  Supplementary Information
Genes (25): ADAMTS2 ARHGAP22 AZIN1 CD28 CD300E CD3D CEP72 CLEC14A DHX36 ECSCR EHD4 FMOD IL17B ITGA1 KDR MEF2C OR6F1 ROBO1 SH2D1A SPTBN5 STOX2 TMA16 TNFSF13B TNFSF8 ZNF560

Column: 41598_2023_38681_MOESM1_ESM.pdf-472-RPS16
Caption: statistically significant increase of Myc in normal compared to tumour tissue (Supplementary file, Fig. **S1**)  Supplementary Information
Genes (24): ACTN4 ARHGAP15 BMAL2 CALU CD48 CDON CDS2 CNN1 COL2A1 ELOVL5 EMP1 FASLG HECA LRIT3 MS4A10 NUGGC PHOX2A RTL1 SLAMF6 SLFN5 STOM TMF1 TRAPPC11 TRIM17

Column: 41598_2023_38681_MOESM1_ESM.pdf-472-SDS
Caption: statistically significant increase of Myc in normal compared to tumour tissue (Supplementary file, Fig. **S1**)  Supplementary Information
Genes (26): ARF4 ARHGAP9 CACNA2D4 CD14 CNOT7 COL15A1 COL4A1 CTNNAL1 CXCL11 EIF5A2 FAM234B FOSL2 GBP7 HLA-DRA HPD L3HYPDH MYL9 MYNN OR52W1 PTP4A1 RASGEF1B RNF17 SACK1D SLC5A4 UNC45B VEZT

Column: 41598_2023_38681_MOESM1_ESM.pdf-472-TRAM1
Caption: statistically significant increase of Myc in normal compared to tumour tissue (Supplementary file, Fig. **S1**)  Supplementary Information
Genes (26): AFG2A C2 CCR2 CD86 CFAP47 CLEC4A COL22A1 CTSK DIO2 GBP4 GDAP1 HAS1 ID4 ITCH KIF18A LMO4 LOXL2 MBTPS2 NFKBIA NMT2 NOS3 PF4 RCSD1 RORB SLAMF7 TEX11

Column: 41598_2023_38681_MOESM1_ESM.pdf-473-CXCL3
Caption: statistically significant increase of Myc in normal compared to tumour tissue (Supplementary file, Fig. **S1**)  Supplementary Information
Genes (24): ADGRB1 ARF6 BTNL2 CDK14 CEACAM21 CLDN6 COL16A1 CTDSPL2 CTSS GNL3L HAPLN3 IRF4 LILRB5 MS4A4A MYCT1 NEDD4 PALM2AKAP2 POTEM PRKDC RFC3 RRM2 SOX7 TARDBP TRH

Column: 41598_2023_38681_MOESM1_ESM.pdf-473-ADA
Caption: statistically significant increase of Myc in normal compared to tumour tissue (Supplementary file, Fig. **S1**)  Supplementary Information
Genes (26): AOAH APCDD1L ARID4A ATP10A C7 COL1A1 CRCT1 CXCL8 ENPP2 EOMES FERMT3 FLNA ILDR1 KCTD17 LBR LY96 PDZRN4 PTK2 RGL1 RNF150 RPL26 SCARA3 SRGN TERF1 TFPI VRK1

Column: 41598_2023_38681_MOESM1_ESM.pdf-473-C17orf53
Caption: statistically significant increase of Myc in normal compared to tumour tissue (Supplementary file, Fig. **S1**)  Supplementary Information
Genes (26): ASAP1 CCL21 CPNE4 DENND11 DGKG EIF2S1 ELOVL3 FBXL7 FOXP3 GPR171 HVCN1 JAM3 KHDC1 KLRC3 LMOD1 LRRC55 NAV1 NLRP4 NPHS1 PCDHGC4 PNOC RRM2B SEMA3G SRSF3 USH1G XCR1

Column: 41598_2023_38681_MOESM1_ESM.pdf-473-C9orf167
Caption: statistically significant increase of Myc in normal compared to tumour tissue (Supplementary file, Fig. **S1**)  Supplementary Information
Genes (23): AMZ1 ANGPT1 C1R CEP135 DUSP4 GABRA5 GPRASP2 HOXC4 IGSF5 JAG1 KHDC1L KIRREL1 LDHAL6B MAFB MRGPRF NFATC2 OR4A47 PMEPA1 PTPN22 SERPINB2 SLC5A11 TM2D2 ZFHX4
